Gene lists read by software from the paper's tables and supplementary files (Rummagene). Names were converted to human gene symbols, whatever the organism studied; row order is not kept.

Genes (78): THAP6, MYNN, ZNF669, ZNF90, ARGFX, ZNF473, ZNF141, FOXN2, CTCF, ZNF100, AHCTF1, ZNF595, GABPA, RBPJ, ZNF676, KDM5B, ZNF257, REST, ZNF670, TBP, SON, SAFB, ZBTB11, DPRX, CEBPZ, ZNF701, THAP12, HSF2, TOPORS, ATF4, FOXR1, YY1, ZNF559, PCGF6, ZNF350, NANOGNB, ZNF718, ZNF576, ZNF728, ZNF23, ZNF639, ZNF174, ZNF880, ZNF267, CREM, ZNF256, ZNF586, ZNF195, MTERF1, ZUP1, ZNF729, ZNF253, ZNF207, CENPA, ZNF486, ZNF830, ZBTB1, ZNF766, ZNF416, ZNF394, ZNF675, ZNF724, DR1, ZIM3, TTF1, ZNF268, ZNF506, ATF1, MTERF4, ZNF626, MYC, ZNF410, ZNF254, ZNF92, ZNF680, ZNF273, ZNF98, ZNF684
Column: 41421_2022_494_MOESM4_ESM.xlsx-Sheet1-Gene
Caption: top five TFs, ZNF675 is the only one gene that is primate-specific (Supplementary Table **S3**)  Supplementary Table S3

Paper: PMC9887001
